Gene lists read by software from the paper's tables and supplementary files (Rummagene). Names were converted to human gene symbols, whatever the organism studied; row order is not kept.

Genes (14): ABCC8, ACE, ACTN3, ADRA2A, ADRB3, BDKRB2, CKM, CNTFR, FABP2, GNB3, HFE, KDR, PPARGC1A, SLC9A9
Column: fgene-12-726552.nxml--Gene_symbol
Caption: subjects were AA genotype. Sixteen genes and 19 polymorphisms were analyzed and listed in **Table 1**  Genotypes and allele frequencies in Chinese elite power and endurance athletesPower (n = 60)ABCC8ACEACTN3ADRA2AADRB3BDKRB2CKMMCNTFRC/T, rs3808871FABP2GNB3HFEKDRNRF2PPARGC1ASLC9A9C/T, rs2801VDR ApalVDR BsmI

Paper: PMC8532995
